Paper: PMC13724222 (part 3 of 3)
Source: Rummagene, which extracts columns of genes from supplementary tables. Genes are given as human symbols even where the study used another organism, and not in the table's order.

Column: ACEL-25-e70796-s002.csv--Herpes_simplex_virus_1_infection
Genes (283): AKT2 B2M BAD BAX BCL2 BCL2L1 BID BIRC2 BST2 C3 CALR CASP8 DAXX EIF2AK1 EIF2AK2 EIF2AK3 EIF2B1 EIF2B4 FAS HCFC2 HLA-A HLA-B HLA-C HLA-DMA HLA-DPA1 HLA-DRA HLA-DRB1 HLA-E HLA-F IFIH1 IFNAR1 IFNAR2 IFNGR1 IFNGR2 IL12A IL6 IRAK1 IRAK4 IRF3 IRF7 IRF9 JAK1 JAK2 MAP3K7 NFKB1 OAS2 OAS3 PIK3CA PIK3R1 PIK3R2 PML POU2F1 POU2F2 PPP1CB PTPN11 RBAK RNASEL SOCS3 SP100 SRC SRSF5 SRSF6 SRSF8 STAT1 STAT2 STING1 TAB1 TAB2 TAPBP TBK1 TLR3 TNFRSF14 TRADD TRAF2 TRAF6 TSC1 ZFP14 ZFP28 ZFP30 ZFP37 ZFP82 ZFP90 ZNF10 ZNF112 ZNF12 ZNF132 ZNF133 ZNF136 ZNF14 ZNF140 ZNF141 ZNF155 ZNF160 ZNF169 ZNF17 ZNF180 ZNF181 ZNF189 ZNF195 ZNF2 ZNF205 ZNF208 ZNF211 ZNF212 ZNF214 ZNF221 ZNF222 ZNF223 ZNF224 ZNF225 ZNF226 ZNF227 ZNF229 ZNF23 ZNF230 ZNF233 ZNF234 ZNF235 ZNF248 ZNF25 ZNF250 ZNF253 ZNF254 ZNF256 ZNF257 ZNF26 ZNF267 ZNF268 ZNF273 ZNF275 ZNF283 ZNF284 ZNF302 ZNF304 ZNF311 ZNF320 ZNF324B ZNF331 ZNF333 ZNF337 ZNF33A ZNF33B ZNF347 ZNF350 ZNF354A ZNF354B ZNF37A ZNF383 ZNF398 ZNF404 ZNF41 ZNF415 ZNF416 ZNF417 ZNF419 ZNF420 ZNF425 ZNF426 ZNF429 ZNF43 ZNF430 ZNF431 ZNF432 ZNF433 ZNF436 ZNF439 ZNF44 ZNF440 ZNF441 ZNF443 ZNF454 ZNF461 ZNF468 ZNF470 ZNF471 ZNF480 ZNF484 ZNF486 ZNF490 ZNF506 ZNF510 ZNF514 ZNF517 ZNF527 ZNF528 ZNF529 ZNF540 ZNF543 ZNF546 ZNF548 ZNF550 ZNF554 ZNF555 ZNF557 ZNF558 ZNF559 ZNF561 ZNF563 ZNF564 ZNF565 ZNF566 ZNF567 ZNF568 ZNF57 ZNF570 ZNF571 ZNF573 ZNF578 ZNF582 ZNF583 ZNF585A ZNF585B ZNF589 ZNF595 ZNF596 ZNF597 ZNF600 ZNF605 ZNF606 ZNF607 ZNF610 ZNF613 ZNF614 ZNF615 ZNF616 ZNF620 ZNF621 ZNF624 ZNF630 ZNF641 ZNF658 ZNF662 ZNF665 ZNF667 ZNF670 ZNF671 ZNF680 ZNF682 ZNF684 ZNF688 ZNF7 ZNF700 ZNF708 ZNF709 ZNF713 ZNF717 ZNF721 ZNF727 ZNF736 ZNF737 ZNF74 ZNF746 ZNF761 ZNF763 ZNF765 ZNF766 ZNF768 ZNF773 ZNF777 ZNF780A ZNF780B ZNF786 ZNF79 ZNF790 ZNF791 ZNF793 ZNF799 ZNF8 ZNF805 ZNF808 ZNF81 ZNF813 ZNF814 ZNF816 ZNF83 ZNF836 ZNF84 ZNF841 ZNF845 ZNF846 ZNF875 ZNF91 ZSCAN32

Column: ACEL-25-e70796-s002.csv--p53_signaling_pathway
Genes (42): AIFM2 ATM ATR BAX BBC3 BCL2 BCL2L1 BID CASP8 CCND2 CCND3 CCNG1 CCNG2 CDKN1A CDKN2A COP1 DDB2 EI24 FAS GADD45A GADD45B GADD45G GORAB IGFBP3 MDM2 MDM4 PERP PIDD1 PPM1D PTEN RCHY1 RRM2B SESN1 SESN3 SHISA5 SIAH1 SIVA1 STEAP3 TNFRSF10A TNFRSF10B TP53I3 ZMAT3

Column: ACEL-25-e70796-s002.csv--Salmonella_infection_1
Genes (115): ABI1 ACBD3 ACTB ACTR10 ACTR1A ACTR1B AHNAK AKT2 ARF6 ARL8A ARL8B ARPC3 ARPC4 ARPC5 BAX BCL2 BIRC2 BRK1 CASP1 CASP4 CASP8 CD14 CDC42 CTNNB1 DCTN1 DCTN3 DCTN4 DCTN5 DCTN6 DYNC2H1 DYNC2LI1 DYNLL1 DYNLL2 DYNLRB1 DYNLT3 ELMO2 EXOC4 EXOC5 FBXO22 FOS FYCO1 GCC2 GSDMD HRAS IL6 IRAK1 IRAK4 JUN KLC4 KPNA1 KPNA3 KPNA4 LY96 MAP2K2 MAP2K4 MAP2K6 MAP2K7 MAP3K7 MAPK1 MAPK12 MAPK13 MAPK14 MYL9 MYO6 NCKAP1 NFKB1 PIK3C2A PIK3C3 PIK3CA PKN1 PLEKHM1 PLEKHM2 PYCARD RAB5A RAB5B RAB7A RAB9A RAB9B RAC1 RALA RHOG RHOJ RILP RIPK1 RIPK3 ROCK2 RRAS SNX18 SNX33 SNX9 STX10 TAB1 TAB2 TAB3 TCF7L2 TLR4 TLR5 TNFRSF10A TNFRSF10B TNFSF10 TRADD TRAF2 TRAF6 TUBA4A TUBB2A TUBB2B TXN TXN2 VPS11 VPS16 VPS18 VPS39 VPS41 WASF3 WASL

Column: ACEL-25-e70796-s002.csv--Taste_transduction
Genes (9): CACNA1C GRM4 P2RY1 PDE1A PLCB3 PRKACA PRKACB SCN2A TAS2R20

Column: ACEL-25-e70796-s002.csv--Viral_protein_interaction_with_cytokine_and_cytokine_receptor
Genes (17): ACKR3 ACKR4 CCL28 CXCL14 IL10RB IL20RA IL20RB IL6 IL6R IL6ST LTBR TNFRSF10A TNFRSF10B TNFRSF10C TNFRSF14 TNFRSF1B TNFSF10
